Source: Rummagene, which extracts columns of genes from supplementary tables. Genes are given as human symbols even where the study used another organism, and not in the table's order.

Genes (7): CD14, CD68, ITGA6, ITGB1, KIT, MRC1, PTPRC
Column: BMRI2022-2656784.nxml--Unnamed_0
Caption: differentiated macrophages was distinguished from THP-1 monocytic cells. As shown in (Figure 2 and **Table 2**)  Flow cytometric results of macrophages' expression percentages (%) for surface markers for all groupsSSEA1CD206HLA-DRCD14CD117CD29CD45CD49fCD68CD11b

Paper: PMC9462999
